Source: Rummagene, which extracts columns of genes from supplementary tables. Genes are given as human symbols even where the study used another organism, and not in the table's order.

Genes (6): ACTB, B2M, RPLP0, GAPDH, TBP, HPRT1
Column: pone.0278780.s005.docx-0-ACTB
Caption: instructions. The PCR cycling was performed with KiCqStart® SYBR® Green primers (Sigma, USA) (See **S1 Table**)  List of primers used for RT-qPCR.(DOCX)  Click here for additional data file

Paper: PMC9803146
